Gene lists read by software from the paper's tables and supplementary files (Rummagene). Names were converted to human gene symbols, whatever the organism studied; row order is not kept.

Genes (1456): A1CF A2M ABAT ABCA1 ABCC2 ABCG1 ABHD17C ABI3BP ABR ABRACL ACADL ACAT1 ACSL4 ACSL5 ACTA2 ACTB ACTN1 ACVR1 ADAM12 ADAM17 ADAM28 ADAM9 ADAMTS12 ADAMTS2 ADAMTS6 ADCY3 ADCY7 ADGRA2 ADGRG6 ADGRL4 AEBP1 AGR2 AGR3 AGT AHNAK AHNAK2 AHR AIF1 AK4 AKAP12 ALB ALDH1A3 ALKAL2 ALOX5 ALOX5AP AMIGO2 AMMECR1 AMPD3 ANGPTL2 ANKRD10 ANKRD22 ANKRD29 ANKRD44 ANKRD50 ANLN ANO1 ANOS1 ANPEP ANTXR1 ANTXR2 ANXA1 ANXA10 ANXA2 ANXA3 AOC1 AOX1 AP1S2 APBB1IP APBB2 APCDD1 APCS APOA1 APOB APOBEC3G APOC1 APOC3 APOD APOE APOL1 AQP11 AQP8 AREG ARHGAP26 ARHGAP30 ARHGDIB ARID5B ARL10 ARL4C ARPC1B ARSL ASAP1 ASAP2 ASNS ASPH ASPHD2 ASPM ASPN ATP10D ATP11A ATP13A3 ATP1B3 ATP4A ATP8B2 ATP8B4 ATXN1 AUTS2 AXL AZGP1 B3GALNT1 B3GNT5 B4GALT5 BACE1 BAG2 BAIAP2L1 BANF2 BASP1 BAZ1A BCL10 BCL11B BCL2A1 BCL6 BGN BHLHE40 BHLHE41 BICC1 BICD2 BIK BIRC3 BMP2K BMPR2 BNC2 BNIP3 BOC BPGM BRSK2 BST2 BTD BTG2 BTN3A3 C11orf96 C16orf54 C19orf33 C1QA C1QB C1QC C1QTNF3 C1R C1RL C1S C1orf116 C1orf162 C1orf54 C3 C3AR1 C3orf70 C3orf80 C4BPA C5 C5AR1 C5orf46 CACNA2D1 CALD1 CALHM6 CALU CAMK2N1 CAMSAP2 CAP1 CAPG CAPN8 CARD16 CARD6 CASP8 CAVIN1 CBFA2T3 CBFB CBL CBLB CBS CCDC102B CCDC110 CCDC69 CCDC71L CCDC80 CCDC88A CCKBR CCL18 CCL19 CCL2 CCL20 CCL25 CCN1 CCN2 CCN4 CCNA2 CCNB1 CCR1 CD109 CD14 CD163 CD200 CD300A CD300LF CD37 CD47 CD53 CD55 CD58 CD69 CD74 CD86 CD9 CD93 CDC42EP5 CDCA7 CDH11 CDH3 CDH6 CDK1 CDKN2B CEACAM1 CEACAM6 CEACAM7 CEBPB CELA2B CELF2 CEMIP CENPF CENPK CENPU CENPW CEP55 CFB CFH CFI CH25H CHI3L1 CHIC2 CHML CHRM3 CHST11 CHSY1 CILP CKAP2 CKLF CKS2 CLDN1 CLDN11 CLDN18 CLDN2 CLDN23 CLEC11A CLEC2B CLEC4A CLEC5A CLEC7A CLIC1 CLIC4 CLIC6 CLIP4 CLMP CMTM3 CNRIP1 COL10A1 COL11A1 COL12A1 COL14A1 COL15A1 COL16A1 COL1A1 COL1A2 COL3A1 COL4A1 COL4A2 COL4A5 COL5A1 COL5A2 COL6A1 COL6A2 COL6A3 COL8A1 COL8A2 COLEC12 COMP COPS8 CORO1A CORO1C CORO2A COTL1 COXFA4L3 CP CPA2 CPNE2 CPNE8 CPVL CRACD CRIP1 CRIP2 CRISP3 CRISPLD1 CRISPLD2 CRLF3 CRP CSF1R CSF2RB CSGALNACT1 CSGALNACT2 CST1 CST2 CST4 CSTA CSTB CTH CTHRC1 CTNND2 CTRL CTSA CTSB CTSC CTSE CTSK CTSS CTTNBP2NL CUZD1 CX3CR1 CXCL10 CXCL13 CXCL14 CXCL16 CXCL3 CXCL5 CXCL6 CXCL8 CXCL9 CXCR4 CYB5A CYB5R2 CYBB CYBRD1 CYGB CYP1B1 DACT1 DBN1 DCBLD1 DCBLD2 DCN DCP2 DDC DDR2 DDX39A DDX60 DDX60L DEFA5 DEFA6 DGKH DHRS9 DIO2 DIPK2A DKK1 DKK2 DKK3 DLGAP5 DMBT1 DMD DNMT1 DOCK10 DOCK11 DOCK2 DOCK4 DOCK5 DOCK8 DOK5 DPEP1 DPP10 DPY19L1 DPYSL2 DPYSL3 DRAM1 DSE DTL DUOX2 DUSP5 DUSP6 DYNLT3 E2F3 ECHDC3 ECI2 ECM1 ECM2 ECT2 EDIL3 EDNRA EEIG2 EFEMP1 EFEMP2 EFNA1 EFNA5 EFNB2 EFS EGF EGFL6 EGLN3 EGR2 EGR3 EHF EIF5A2 ELAPOR1 ELF3 ELF4 ELK3 ELOVL5 ELOVL6 EMB EMILIN1 EMILIN2 EMP1 EMP3 ENC1 ENDOD1 ENG ENO1 ENO2 ENPP2 ENTPD1 EOGT EPB41L2 EPB41L4B EPDR1 EPHA3 EPHX1 EPHX2 EPOR EPPK1 EPS8 EPSTI1 EPYC ERAP2 ERG ERI1 ERO1B ERP27 ESM1 ETS1 ETS2 ETV1 EVA1C EVI2A EVI2B F11 F13A1 F2R F2RL2 F3 F5 F8 FAM171B FAM20C FAM3B FAP FAR2 FAS FAT1 FBLN1 FBN1 FBXO32 FCER1A FCER1G FCGR2A FCGR2B FCGR2C FCGR3B FCHO2 FDCSP FERMT1 FERMT2 FEZ1 FEZ2 FGD5 FGD6 FGG FGL1 FHL2 FIBIN FKBP10 FKBP11 FKBP7 FLI1 FLNA FLRT3 FMNL2 FMNL3 FMO1 FN1 FNDC1 FOSL2 FOXF1 FOXF2 FOXL1 FOXQ1 FPR1 FPR3 FRMD6 FRZB FSTL1 FXYD3 FXYD5 FYB1 FYN FZD1 FZD7 GABRP GALNS GALNT10 GAS1 GAS2 GAS2L3 GASK1B GATA3 GATA4 GATM GBP1 GBP2 GBP3 GCAT GCNT3 GDA GEM GFPT2 GGT5 GIMAP2 GINS1 GIPC2 GJA1 GJB2 GJB6 GJC1 GLIPR1 GLIS2 GLS2 GLT8D2 GMNN GNA15 GNAI1 GNB4 GNMT GNPTAB GNS GOLM1 GP2 GPC6 GPHA2 GPNMB GPR137B GPR183 GPR34 GPR65 GPR87 GPRC5A GPT2 GPX1 GPX2 GPX8 GREM1 GRHL1 GRK5 GSDME GSTA3 GXYLT2 GZMA H2BC5 HACD4 HAVCR2 HBB HBEGF HCLS1 HDGFL3 HENMT1 HEPH HIF1A HILPDA HIP1 HK1 HK2 HLA-A HLA-B HLA-DMA HLA-DMB HLA-DOA HLA-DPA1 HLA-DPB1 HLA-DQB1 HLA-DRA HLA-F HMCN1 HMG20B HMGCS2 HOMER2 HOPX HOXA3 HOXA5 HOXB2 HOXB3 HOXB6 HOXB7 HOXC6 HPN HPS3 HPSE HS3ST1 HSD11B1 HSD17B6 HSPA6 HSPG2 HTR2B HTRA1 IAPP ICAM1 ID1 ID3 IER3 IER5 IER5L IFI16 IFI27 IFI35 IFI44 IFI44L IFI6 IFIT1 IFIT2 IFIT3 IFITM1 IFITM2 IFITM3 IGDCC4 IGFBP2 IGFBP3 IGFBP4 IGFBP5 IGFBP7 IGSF6 IKBIP IL10RA IL13RA1 IL18 IL1R1 IL1R2 IL1RAP IL1RN IL22RA1 IL7R IMPA2 INAVA INHBA INPP4B INPP5F INTU IRAG1 IRAK2 IRAK3 IRF9 IRS1 ISG15 ISLR ISM1 ITGA1 ITGA2 ITGA3 ITGA5 ITGA9 ITGAM ITGAV ITGB1 ITGB1BP1 ITGB2 ITGB4 ITGB5 ITGB8 ITGBL1 ITPR3 ITPRIPL2 JAK3 JAM3 JCHAIN JPT1 JUNB JUP KATNAL1 KCNE4 KCNJ16 KCNJ5 KCNK1 KCNN4 KCNT2 KCTD12 KCTD20 KDM2A KIAA0930 KIAA1217 KIF14 KIF26B KIRREL1 KIRREL2 KITLG KLB KLF12 KLF2 KLF5 KLF7 KLHL29 KLHL6 KLK1 KLK10 KPNA2 KRT19 KRT23 KRT6A KRT7 KRT8 KYNU LACC1 LAIR1 LAMA2 LAMA3 LAMA4 LAMB1 LAMB3 LAMC1 LAMC2 LAMP5 LAP3 LAPTM5 LATS2 LAYN LBH LCK LCN2 LCP2 LCT LDHA LDLR LDLRAD4 LEF1 LEMD1 LGALS1 LGALS2 LGALS3 LGALS3BP LGALS4 LGMN LHFPL6 LIF LIFR LIPG LMCD1 LMO3 LMO4 LOX LOXL1 LOXL2 LPAR5 LPAR6 LPCAT1 LPCAT2 LRCH1 LRCH2 LRP12 LRRC15 LRRC32 LRRN1 LSAMP LTBP1 LTBP2 LTBP3 LUM LXN LY6E LY75 LY96 LYZ MAD2L1 MAF MAFB MAFF MAL2 MALL MAML2 MAP1B MAP3K8 MAP4K4 MARCHF3 MARCKSL1 MARVELD1 MAST2 MAT1A MATN3 MBOAT1 MBOAT2 MCC MCM6 MCOLN3 MCTP1 MCUB MDFIC MDK MEF2A MEF2C MEGF6 MELK MELTF MEOX1 MEOX2 MEP1A MEP1B MET MFAP2 MFAP5 MFGE8 MGLL MGP MICAL2 MICB MINDY2 MITF MLLT11 MLPH MMD MMP1 MMP10 MMP11 MMP12 MMP16 MMP2 MMP7 MMP9 MN1 MNDA MOXD1 MPDZ MPEG1 MPP7 MPZL1 MPZL2 MR1 MRC1 MRC2 MREG MRGPRF MS4A4A MS4A6A MS4A7 MSLN MSMO1 MSN MSR1 MSRB1 MSRB2 MSRB3 MT1F MT1G MT1M MTTP MUC20 MUC5B MUCL3 MVP MX1 MX2 MXD1 MXRA5 MXRA8 MYADM MYCL MYH10 MYL9 MYLK MYMX MYO1D MYO1E MYO9A MYOF MYRIP NABP1 NALCN NAMPT NAP1L3 NAV1 NAV3 NBL1 NCEH1 NCF2 NCK1 NCOA7 NDC80 NDNF NEDD9 NEK2 NEK6 NEURL1B NFE2L3 NFKBIZ NGB NHS NIBAN1 NID1 NID2 NINJ2 NMI NMU NNMT NOTCH3 NOX4 NPC1 NPL NPR3 NQO1 NR2F2 NR5A2 NREP NRG4 NRK NRP1 NRP2 NRTN NT5DC2 NT5E NTM NUAK1 NUCB2 NUSAP1 OAS1 OAS2 OAS3 OGFRL1 OLFM4 OLFML1 OLFML2B OLFML3 OLR1 OMD OPN3 OSBPL10 OSBPL3 OSBPL8 OSMR OSR2 OTC P2RX1 P2RX7 P3H1 PAIP2B PALLD PAPLN PAPPA PARP9 PBLD PCDH18 PCDH7 PCDHB14 PCNX2 PCOLCE PCSK5 PDE10A PDE1A PDE4B PDGFC PDGFRA PDGFRB PDGFRL PDIA2 PDK4 PDLIM3 PDLIM7 PDP1 PDPN PDZD2 PDZK1 PDZK1IP1 PEA15 PEBP4 PELI1 PELO PERP PFKFB3 PFKP PFN1 PGM2 PGM2L1 PHF14 PHF20 PHLDA1 PHLDA2 PHTF2 PI15 PI3 PIEZO1 PIEZO2 PIK3CG PIWIL2 PKD2 PKDCC PKIA PKM PLA2G7 PLA2R1 PLAAT4 PLAAT5 PLAC8 PLAT PLAU PLAUR PLCB4 PLCE1 PLEK2 PLEKHA2 PLEKHG1 PLEKHH2 PLK2 PLN PLOD2 PLPP4 PLPPR4 PLS1 PLS3 PLSCR1 PLXDC1 PLXDC2 PLXNA1 PLXNC1 PM20D1 PMAIP1 PMEPA1 PMP22 PNLIPRP1 PNLIPRP2 PNMA1 PNMA2 POFUT4 POGLUT2 PON2 POSTN POU2AF1 PPL PPP1R18 PPP1R3B PPP3CA PPY PRAG1 PRC1 PRDM1 PRDX1 PRDX4 PRELP PRICKLE1 PRICKLE2 PRKCI PRKG1 PROM1 PROS1 PRRG1 PRRX1 PRSS23 PRSS3 PRTFDC1 PSAT1 PSMB8 PSMB9 PTGER4 PTGFRN PTGIS PTGS2 PTPN12 PTPN13 PTPN14 PTPRC PTPRE PTPRG PTPRM PTTG1 PXDN PXMP2 PYCARD QPCT RAB23 RAB26 RAB31 RAB3D RAB8B RAC2 RACGAP1 RAI14 RAP2B RAPH1 RARRES1 RASAL2 RASGRF2 RASGRP1 RASSF2 RASSF8 RBM20 RBMS1 RBMS2 RBMS3 RBP2 RBPJL RCN1 RCN3 RCSD1 RECQL REEP1 RELL1 RFTN1 RGN RGS1 RGS10 RGS4 RHOBTB1 RHOJ RHPN2 RIN2 RNASE1 RNASE6 RNASEL RND3 RNF145 RNF186 RNF213 RNF217 ROBO1 RRAS RSAD2 RTP4 RUNX1T1 RUNX2 S100A10 S100A11 S100A13 S100A14 S100A16 S100A2 S100A4 S100A6 S100G S100P SACK1B SACK1D SAMD9 SAMD9L SAMSN1 SAP30 SAT1 SCEL SCGB2A1 SCNN1A SCRG1 SDC1 SDC4 SDCBP SDR16C5 SEC11C SEC23A SEL1L SELL SELPLG SEMA3C SEMA6D SEPTIN11 SERPINA1 SERPINA3 SERPINB2 SERPINB3 SERPINB5 SERPINB9 SERPINE1 SERPINE2 SERPINF1 SERPING1 SERPINH1 SERPINI1 SERPINI2 SESTD1 SFMBT2 SFN SFRP2 SFRP4 SFTA2 SFTPC SFXN3 SGIP1 SGMS2 SGPP2 SH3KBP1 SH3PXD2A SH3PXD2B SH3RF3 SHISA2 SHROOM3 SIDT2 SIPA1L2 SIRPA SKAP2 SKI SKIL SLA SLAMF8 SLC12A2 SLC13A2 SLC16A10 SLC16A14 SLC16A4 SLC16A6 SLC17A4 SLC1A1 SLC1A2 SLC1A3 SLC20A1 SLC24A3 SLC27A2 SLC2A1 SLC2A3 SLC30A2 SLC38A5 SLC38A6 SLC39A10 SLC39A5 SLC39A8 SLC41A1 SLC43A1 SLC43A3 SLC44A1 SLC44A4 SLC6A14 SLC6A6 SLC7A7 SLC8A1 SLC9B2 SLCO3A1 SLFN11 SLFN5 SLIT2 SLPI SMAD7 SMAD9 SMC4 SMOC2 SMS SMURF1 SMYD3 SNAI2 SNX10 SNX9 SOCS3 SOD2 SOX15 SOX4 SOX9 SPACA3 SPAG1 SPAG4 SPARC SPOCK1 SPON1 SPP1 SPRED1 SPRY4 SPTAN1 SPX SQLE SRGAP2C SRGN SRPX2 SSPN ST3GAL1 ST6GAL1 ST6GAL2 ST6GALNAC1 ST8SIA4 STAMBPL1 STC2 STEAP1 STEAP2 STING1 STK38 STMN2 STON1 STS STX6 SUCNR1 SUGCT SULF1 SULF2 SVIL SYBU SYCN SYNPO2 SYT13 SYTL2 SYTL4 TACSTD2 TAGAP TAGLN TAGLN2 TANC2 TAP1 TAP2 TCEA3 TCEAL7 TCF4 TCN1 TDO2 TEAD1 TENT5C TEP1 TEX11 TFEC TFF1 TFPI TGFB1 TGFB1I1 TGFB2 TGFBI TGFBR1 TGIF1 TGM2 THBS1 THBS2 THBS4 THEMIS2 THSD7A THY1 TIAM1 TIGAR TIMP1 TIMP2 TIMP3 TLR1 TLR2 TLR8 TM4SF1 TM6SF1 TMC5 TMED6 TMEM119 TMEM158 TMEM165 TMEM176B TMEM200A TMEM204 TMEM255A TMEM43 TMEM45A TMEM47 TMEM52 TMEM97 TMOD3 TMPRSS15 TMPRSS4 TMSB10 TMTC3 TNC TNFAIP2 TNFAIP6 TNFRSF10A TNFRSF11B TNFRSF19 TNFRSF21 TNFSF11 TNFSF13B TNFSF4 TNIK TOP2A TOP6BL TOX3 TPBG TPM2 TPM4 TPRG1 TPSAB1 TPSB2 TPST1 TPST2 TRAF3IP3 TRAM2 TREM1 TREM2 TRHDE TRIB2 TRIM14 TRIM22 TRIM50 TRIM59 TRNP1 TRPC1 TRPS1 TSHZ2 TSHZ3 TSPAN1 TSPAN2 TSPAN8 TSPO TUBA1A TUBA1B TUBA1C TUBA4A TUBB TUBB6 TWIST1 TWSG1 TYROBP UBA6 UBE2D1 UBE2E2 UBE2L6 UBE2S UCHL1 UGT2A3 VCAM1 VCAN VCL VDR VEGFC VEPH1 VGLL3 VGLL4 VIM VMP1 VNN1 VSIG4 WDR72 WFDC2 WIPF1 WNT2 WNT5A WWTR1 XAF1 XRCC4 XYLT1 YAP1 YWHAH ZC2HC1A ZC3HAV1L ZCCHC24 ZEB1 ZEB2 ZFHX4 ZFPM2 ZG16 ZG16B ZNF117 ZNF217 ZNF267 ZNF281 ZNF365 ZNF521 ZNF532 ZNF703 ZWINT
Column: Table_1.xlsx-DEGs_and_common_DEGs-Unnamed_11
Caption: Details of 161 DEPs are shown in **Supplementary Table S1**  Click here for additional data file

Genes (161): ACTN1 ACTN4 ACTR2 ACTR3 AHCY AHSA1 ANP32A APLP2 APP APRT ARCN1 ARPC1B ARPC2 ATP6AP2 B4GALT4 BMP1 BUB3 BZW2 CALM1 CALR CALU CAPRIN1 CAPZB CCN1 CCT3 CCT7 CCT8 CDH3 CFL1 CHID1 CLIC1 CLIC4 CLSTN1 COL18A1 COL4A1 COPA COPE COPS4 COPS5 CTSD DAG1 DDB1 DNAJB11 DPYSL2 EEF1G EEF2 EFEMP2 EIF2S1 EIF2S3 EIF3D EIF3E EIF3I EIF3L EIF3M EIF4A1 ENO1 EZR FLNA FST GANAB GNB2 GPC4 HMGB1 HNRNPAB HNRNPU HS3ST1 HSP90AA1 HSP90AB1 HSP90B1 HSPA5 HSPA8 HSPG2 HYOU1 IGFBP4 ILF2 IPO5 IPO9 IQGAP1 ITM2B KARS1 KPNB1 KRT14 KRT19 KRT7 KRT8 LAMB3 LFNG MAGOH MAN2A1 MMP13 MYH9 MYL6 NBL1 NRP2 NUCB1 NUCLEOLIN OTUB1 P4HB PABPC1 PAFAH1B2 PAFAH1B3 PCNA PCSK9 PDIA4 PDIA6 PGAM1 PLAU PPA1 PPP2R1A PPT1 PRDX1 PRKCSH PRMT1 PSMA7 PSMD13 PSMD6 PSMD7 PTGFRN PTMA PTPRF RAB11A RACK1 RANBP1 RANGAP1 RBBP7 RCC2 RPLP0 RPS12 RPS18 RPSA S100A11 SDCBP SEMA3B SEPTIN11 SERPINE1 SF3B3 SFN SIL1 SMU1 SNRPD3 SNU13 ST13 SYNCRIP TAGLN2 TFG THBS1 TINAGL1 TKT TPI1 TPM3 TPT1 TTLL12 TXNDC5 TXNL1 VCP VPS35 YWHAE YWHAG YWHAH YWHAQ YWHAZ
Column: Table_1.xlsx-DEGs_and_common_DEGs-Unnamed_16; Table_1.xlsx-DEPs-Unnamed_1
Caption: Details of 161 DEPs are shown in **Supplementary Table S1**  Click here for additional data file

Genes (21): ACTN1 ARPC1B CALU CDH3 CLIC1 COL4A1 DPYSL2 ENO1 FLNA HS3ST1 IGFBP4 KRT19 KRT7 LAMB3 NRP2 PLAU S100A11 SDCBP SERPINE1 SFN TAGLN2
Column: Table_1.xlsx-DEGs_and_common_DEGs-Unnamed_18
Caption: Details of 161 DEPs are shown in **Supplementary Table S1**  Click here for additional data file

Paper: PMC8831246
